Gene lists read by software from the paper's tables and supplementary files (Rummagene). Names were converted to human gene symbols, whatever the organism studied; row order is not kept.

Genes (8): IRF7, TBK1, TICAM1, TLR3, IFNAR2, IFNAR1, UNC93B1, IRF3
Column: 370_abd4570.nxml--Gene
Caption: We found four unrelated patients with biallelic variants of IRF7 or IFNAR1 (**Table 1**)  Disease-causing variants identified in patients with life-threatening COVID-19TLR3UNC93B1TICAM1TBK1IRF3IRF7IFNAR1IFNAR2

Paper: PMC7857407
